Paper: PMC8870525
Source: Rummagene, which extracts columns of genes from supplementary tables. Genes are given as human symbols even where the study used another organism, and not in the table's order.

Column: cells-11-00637.nxml--Protein_Name
Caption: by mutations in exclusively mt-aaRSs [156,157]. Pathogenic mutations in human mt-aaRSs are listed in **Table 6**  Pathologies due to mutations on mitochondrial aminoacyl-tRNA synthetases. Adapted from [159]Mt-aaRSs related to clinical manifestations exclusively in the CNSCARS2FARS2NARS2PARS2RARS2TARS2LeukoencephalopathiesDARS2EARS2MARS2WARS2Mt-aaRSs correlated with clinical manifestations in the CNS and other systemsVARS2AARS2HARS2LARS2IARS2Mr-aaRSs correlated with clinical manifestations in the CNS or other systemsSARS2Hyperuricemia, pulmonary hypertension, renal failure in infancy, and alkalosis (HUPRA)Mt-aaRSs correlated with clinical manifestations in a system other than the CNSYARS2
Genes (9): UQCRC2, LYRM7, UQCC3, CYC1, TTC19, BCS1L, UQCRQ, UQCRB, UQCC2
